Paper: PMC6002380
Gene lists read by software from the paper's tables and supplementary files (Rummagene). Names were converted to human gene symbols, whatever the organism studied; row order is not kept.

Column: 41598_2018_27013_MOESM2_ESM.xlsx-Sheet1-Unnamed_19
Caption: NT, HT vs LT and LT vs NT (adjusted q-value < 0.05). Among them, 36**2**  supplement 2
Genes (141): PCF11, NFKBIA, SSTR2, NDUFC2, ELOVL6, JUNB, HBZ, FUBP1, FOSL2, NOP58, DNAJB1, ANXA2, CCT4, AASS, HAAO, CCT5, LAMB3, CYP24A1, IVNS1ABP, BAG3, UBE3C, SLC35B1, SERBP1, DPYD, FGFR2, ARL5C, TOB1, ARF4, COPE, GAPDHS, PIPOX, CFD, FASN, DNAJC7, CCT7, C3, DNA2, F10, HERC3, HNRNPM, HYOU1, STAT1, PFKFB3, EGR1, HSPA4, ALDH9A1, ZBTB11, ADHFE1, HPGD, LDLR, DNAJA4, CLK1, RSAD2, MT-ND3, EIF3L, DNAJB9, NOCT, CCNT1, PLOD3, IL1B, PDSS1, TRIM39, CYCS, CCT6A, FOSL1, STAT3, CCNG1, ITLN1, ADM, RHOB, JDP2, EIF2AK2, EIF5, KRT1, ELOVL4, EWSR1, PRMT1, TPM4, ABCG5, MGAT1, RAB1A, HERC4, RNF19B, ALG11, ABCB11, HACL1, MT-ND5, HIF1A, CYP1A1, SLC35A2, DNAJC3, NOP56, CCNG2, RND1, ZBTB2, SYT1, GTPBP4, SHC2, MCL1, SQSTM1, CCL25, FBXO3, RARRES2, HBE1, GCK, PTGES3, ABCE1, C7, DMGDH, MT-ND4, MIB1, CYP46A1, GNE, SACS, FABP7, FKBP11, THBS1, CCT2, EIF4G1, CPN2, STIP1, NFKB2, CMPK2, CPT1A, KRT2, CYP3A4, TLR5, NPEPL1, JUN, WSB1, SOD3, TPCN1, DNAJA3, APOE, CDO1, GYS1, PLAAT3, GADD45A, MT-CO1, GSTK1, FKBP1A
